Source: Rummagene, which extracts columns of genes from supplementary tables. Genes are given as human symbols even where the study used another organism, and not in the table's order.

Genes (15): KLK1 KLK10 KLK11 KLK12 KLK13 KLK14 KLK15 KLK2 KLK3 KLK4 KLK5 KLK6 KLK7 KLK8 KLK9
Column: pone.0069097.s005.xls-Supplementary_Table_3-Table_S3_Copy_number_assays_in_the_kallikrein_gene_locus_analyzed_in_this_study_The_assay_information; pone.0069097.s004.xls-Supplementary_Table_2-Unnamed_2
Caption: analyzed to confirm the finding and to roughly estimate the size of the CNV (**Table S3**)  Copy number assays in the kallikrein gene locus analyzed in this study.The assay information is from the Applied Biosystems homepage (http://www.appliedbiosystems.com/absite/us/en/home.html). (A) Assays used in the first screening for CNVs. We used one assay per gene. (B) Assays used to confirm the findings from the SNP study and the first part of the CNV study.(XLS)  Click here for additional data file

Paper: PMC3718828
